Paper: PMC5697874
Source: Rummagene, which extracts columns of genes from supplementary tables. Genes are given as human symbols even where the study used another organism, and not in the table's order.

Column: pone.0186518.s006.xls-Sheet1-Predicted_Gene_Target
Caption: all variants that tag one of the 48 known, common-variant loci for CRC risk (**S3 Table**)  Functional annotation of 48 known CRC loci.Functional annotation of 48 known loci defined as the Index variants and variants tagged by index with r2≥0.5 in all European 1000 Genomes Project populations (CEU+FIN+GBR+IBS+TSI).(XLS)  Click here for additional data file
Genes (30): VTI1A, DUSP10, BMP4, SPSB2, NOS1, RHPN2, CDH1, TCF7L2, TGFB1, FOXL1, CYP17A1, CCND2, SMAD7, POLD3, HAPSTR1, SH2B3, LAMC1, EIF3H, CD9, GREM1, LAMA5, FADS2, CDKN1A, LRIG1, BMP2, CUBN, NXN, TFEB, GATA3, PREX1
